Paper: PMC7400671
Source: Rummagene, which extracts columns of genes from supplementary tables. Genes are given as human symbols even where the study used another organism, and not in the table's order.

Column: 41398_2020_953_MOESM9_ESM.xlsx-Table_S11-Gene_ID
Caption: Supplementary Table s11
Genes (332): LETMD1 RP1L1 COL7A1 LAMB2 CAMKV RHOA VIPAS39 SNRK PKP4 BTG1 MAPT ARRB1 OR5B21 CCNO MCF2L RBM6 SCAP MOCOS QRICH1 KMT2E SLC30A9 PBRM1 SLC5A11 SLC43A1 TOM1L2 CCDC30 ACVR2B CLUH GRB2 GABRD SEMA3G PLXNB1 ARIH2 SHOX2 NF2 ATF7IP NFKB1 WDPCP CIZ1 PITPNA PRSS12 PUS7 UBR1 UNC13D EHBP1 HEXIM2 SLC22A7 UBE2L6 FAM167A EFTUD2 ZNF35 FBXW7 MSX1 ACVR2A CALN1 ATP2C2 CUEDC2 NUSAP1 PIP5K1A PTH1R FOXG1 DRC3 VTA1 SYNJ1 ANO10 TVP23B EXOC4 KCNC1 NCS1 CISD2 PLCD3 MUC7 NSD3 SEMA4D ZNF79 KIRREL3 SHC3 SYF2 ARHGAP32 FSCN2 ITIH4 SNX16 SFMBT1 NRP2 CDC40 CCDC43 FOXP2 PCBP4 RRP9 RNF123 CAPN3 TMEM161B ODF2L STRADB STYX ACP6 EHD4 ARSB MTMR9 UBR3 GSTZ1 LRFN5 PINX1 NEK4 ATPAF2 UPP2 GLYCTK RAD54L2 PPP1R1C ADGRB1 BCL11A BPTF GID4 HTR3E PTPN7 ELP2 CRHR1 ZFP91 SPAG11B FDFT1 CTNND1 RABIF CASKIN2 PDE11A SHISA5 UROD C2CD4A CKS2 VEPH1 OR9Q1 CCNE1 ELP6 LSM1 SSTR4 FBN2 TP53AIP1 MMD2 WDR73 EGFLAM SLC26A6 DDO ITIH1 SOX2 SOX10 SGK1 MAN1C1 XYLT2 REG1A SLC39A6 DHX38 KANSL1 LPXN VRTN CTSB UGP2 SERP2 PLEKHM1 GLT8D1 FMNL1 BARX2 IFI16 OR6N1 IHO1 CHST9 CAMP NICN1 FABP3 ATXN1 SLC43A2 SYNJ2 NEDD4L PCID2 MAP4 DHX30 RAI1 CRYGB UQCRC1 GAD1 ISLR RHD TXNDC2 POU3F2 CCDC148 QARS1 ARL15 RADIL AGAP3 TEX264 TMIE SLC9B1 BLK HABP4 GATA4 MARCHF1 TOP1MT ARL17B CDC25A PLPBP CATSPERT CMKLR2 UGT2B4 SON NCKIPSD MFHAS1 RBBP6 TUBGCP4 SELENOH GJC1 FBXW12 WFDC1 TRAK2 CASP8 NCALD PDE6B HTR3C SCN5A KLHDC8B XKR6 BAG4 TNKS CSPG5 ZNF106 ZNF589 ADAT2 MINPP1 NSF CERKL SOX7 NT5DC2 CELSR3 IP6K2 GFAP LCN2 NFKB2 SRPK2 TLN2 TMEM45B PTGES FCHO1 OR10W1 AAGAB RASGEF1B PRPH2 PLXNA2 PI4KB UBE2D3 GET1 PRSS55 BZW1 ZFAND1 DBF4B SMARCC1 LETM2 NEIL2 SPAG16 TFAP2D SELENON FBXL2 SLC25A20 NME6 NDUFAF3 PDCD11 ACVR1 PTPN23 ZDHHC5 FLACC1 ASB10 TAF1L FOXP1 CCDC71 EPHB1 STIMATE GDPD5 CLDN23 TXNL4B DHODH PLPP5 TPRA1 GPR85 DAB2IP KLHL18 SPPL2C PPP1R12A ARHGAP27 RBM5 ALS2 EME1 SERPINA1 DDX25 RNF216 PYHIN1 SMYD3 EFHB TUBB1 A1BG TAOK2 CCDC127 PTPRR RAC1 DDHD2 ZNF584 MANBA FSCN1 SLC9B2 C6orf58 PRKAR2A COL24A1 IMPDH2 XRN2 LIX1 PKHD1 HADH SPCS1 SYNPO LRRC59 NT5M TGM7 AP5Z1 BSN GGA2 ASH2L PRDM16 QTMAN PAXBP1 MSRA RNF34 ANKFN1 MRPL27 ZFHX3 PMS2 BBS5 DRG2

Column: 41398_2020_953_MOESM9_ESM.xlsx-Table_S11-hgnc_symbol
Caption: Supplementary Table s11
Genes (331): TFAP2D VRTN MRPL27 RASGEF1B UGT2B4 SHOX2 ANO10 ARL15 DDX25 VTA1 PLXNB1 GLYCTK MANBA TMIE CCNO UGP2 LRRC59 NF2 MUC7 DHX38 TLN2 RBM5 SHC3 FBXW12 RNF123 CRYGB FSCN2 PKHD1 ELP6 SELENON RRP9 RAD54L2 PLPP5 PLPBP UBE2D3 TUBB1 FOXP2 SLC9B1 FBXW7 MTMR9 KANSL1 NT5DC2 NDUFAF3 TNKS PDE6B RP1L1 GPR85 SCAP LRFN5 GATA4 LSM1 ASB10 CALN1 SMARCC1 ACVR2A ATP2C2 HABP4 GABRD BTG1 PPP1R12A CMKLR2 SYNPO NCALD EPHB1 PPP1R1C FMNL1 ARSB DRC3 HADH OR5B21 UPP2 TXNDC2 SLC26A6 NEK4 SOX10 PI4KB PITPNA FDFT1 DDHD2 CLDN23 RADIL HTR3E NFKB2 DBF4B AP5Z1 CCDC127 SPAG11B ARHGAP32 KLHL18 SLC5A11 IP6K2 ACVR2B LIX1 PMS2 TPRA1 OR9Q1 ANKFN1 SLC43A1 COL7A1 PDE11A VIPAS39 UBR1 ZNF35 BCL11A CCDC71 RAC1 UBR3 C2CD4A SCN5A AGAP3 PRSS55 PCID2 ATXN1 ZNF106 UQCRC1 PCBP4 ADAT2 KCNC1 ELP2 SFMBT1 CISD2 LETM2 FBN2 MINPP1 SLC9B2 ZNF589 MAP4 XYLT2 BAG4 CSPG5 PYHIN1 CTNND1 CHST9 PAXBP1 RNF216 SEMA3G EFTUD2 DHX30 BARX2 FBXL2 KMT2E ITIH4 ZFHX3 OR6N1 CCDC43 MFHAS1 PTPN23 CASKIN2 SELENOH ATF7IP CAMKV TAOK2 STRADB SYNJ2 LPXN CELSR3 ODF2L DDO SHISA5 UNC13D SGK1 LETMD1 EME1 ZNF584 SOX2 PIP5K1A ALS2 PRPH2 PUS7 ARRB1 TMEM45B DAB2IP RHOA GAD1 ZNF79 ACP6 MSX1 CCDC148 EHBP1 GDPD5 WDPCP NT5M WDR73 SOX7 PBRM1 PLCD3 XRN2 BZW1 PRDM16 TRAK2 PTPN7 MMD2 OR10W1 TMEM161B XKR6 ZFP91 NFKB1 IHO1 SLC43A2 NICN1 FOXP1 CATSPERT UROD SLC22A7 RABIF SERP2 IMPDH2 SNX16 SLC25A20 TOM1L2 TVP23B FSCN1 NEDD4L ASH2L KLHDC8B CUEDC2 BSN GLT8D1 LAMB2 FOXG1 SLC30A9 MSRA QRICH1 CKS2 ATPAF2 GOLGA6L1 BBS5 SERPINA1 TAF1L POU3F2 ARHGAP27 CDC25A NEIL2 LCN2 FLACC1 NSF NME6 PDCD11 SPPL2C PKP4 SYF2 SEMA4D FABP3 VEPH1 CRHR1 NCS1 DHODH PTPRR CAMP TOP1MT CERKL COL24A1 STIMATE SPAG16 TEX264 CTSB RNF34 SRPK2 C6orf58 PLEKHM1 STYX PTGES DRG2 SPCS1 EHD4 GET1 SMYD3 CLUH ARIH2 CASP8 GJC1 ADGRB1 SYNJ1 GSTZ1 PRSS12 GGA2 ZDHHC5 RAI1 CDC40 EXOC4 GRB2 CIZ1 CCNE1 BPTF REG1A GFAP SON RBM6 PRKAR2A CAPN3 RBBP6 NRP2 ZFAND1 MAPT IFI16 FCHO1 HTR3C NSD3 CCDC30 KIRREL3 QTMAN SSTR4 TXNL4B NCKIPSD TP53AIP1 ISLR MOCOS HEXIM2 BLK EGFLAM MCF2L WFDC1 ARL17B A1BG RHD TGM7 TUBGCP4 UBE2L6 FAM167A NUSAP1 PLXNA2 SNRK ACVR1 ITIH1 GID4 PTH1R EFHB MAN1C1 PINX1 AAGAB SLC39A6

Column: 41398_2020_953_MOESM7_ESM.xlsx-Table_S9-hgnc_symbol
Caption: Supplementary Table s9
Genes (273): PBRM1 HADH WDR73 AAGAB XRN2 DRG2 NICN1 ACTR3C MAP3K14 RP1L1 CRHR1 ACVR2B KLHL18 MRPL27 CASP8 SPAG11B MARCHF1 DRC3 PDE11A DCAF4L1 RAI1 ARL15 FSCN1 SELENON SNRK SERP2 UBR3 SEMA3G LPXN PRSS55 FAM25A C8orf74 PITPNA SYNJ2 TRIM40 FHIP1A SRPK2 UBE2D3 DHX38 MAP4 WFDC1 FLACC1 NEIL2 GSTZ1 PLXNB1 VTA1 CSPG5 CASKIN2 LRFN5 TPRA1 NRP2 PYHIN1 UQCRC1 RNF123 PMS2 MUC7 PTH1R SOX7 WDPCP SLC43A1 TBC1D28 A1BG TAOK2 EGFLAM SHISA5 SRP9 CCDC127 NT5DC2 RAD54L2 LRRC37A ODF2L NDUFAF3 DDHD2 STRADB FBXW7 HTR3C GOLGA6L1 SYF2 ZFP91 CCDC71 CCDC30 ITIH1 XKR6 ACP6 PKP4 GBX1 STH PTPN7 ARHGAP27 UGT2B4 SHOX2 SSTR4 C2CD4A OR9Q1 GATA4 NSF PPP1R12A VEPH1 TLN2 CAMP GET1 BZW1 KMT2E ZDHHC5 PLEKHM1 CAMKV TXNL4B SPPL2C PAFAH1B1 COL24A1 PRSS51 HP PI4KB GID4 TVP23B RBBP6 NCALD CAPN3 RADIL HMGN1 AP5Z1 MINPP1 PDCD11 NFKB1 MANBA TRAK2 STYX FOXP1 PXDN LSM1 CISD2 ANKFN1 QRICH1 SYNDIG1L KIF18B CHST9 EFTUD2 PLPP5 HTR3E ISLR BAG4 ZNF589 EME1 BTG1 PDE6B SMARCC1 FDFT1 GLYATL1B KANSL1 H1-6 CELSR3 CLDN23 ITIH4 EHBP1 TAF4B SFMBT1 DEFB130A MEIOC GGA2 FRRS1 TGM7 DHODH RBM5 NFKB2 EHD4 CTNND1 SPAG16 PUS7 SPCS1 ZNF106 BARX2 LIX1 TEX264 GFAP PRKAR2A CTSB MAPT TOM1L2 GDPD5 SGK1 RHD TXNDC2 DPYD SON SLC9B1 PSG1 TNKS PLPBP ATXN1 ARL17B LETMD1 TMEM161B NCS1 CCNO GANC MFHAS1 SPINK8 OR6N1 CCDC180 LETM2 TMEM89 ARSB SLC25A20 REG1A MTMR9 CIMIP7 PKHD1 GABBR1 CCNE1 KLHDC8B UNC13D FBXW12 CCDC148 UBE2L6 FOXG1 MOCOS PCID2 ALS2 SYNPO DDO SYNJ1 NEDD4L RASGEF1B TRIM27 UBR1 COL7A1 ANO10 PINX1 NSD3 RHOA FBXL2 GABRD ZNF584 NF2 CNTF DEFB107B ZNF79 DEFB134 PDCD6 ACVR1 UGP2 VIPAS39 BBS5 MUSTN1 C6orf58 KIRREL3 ZFAND1 BLK SEMA4D MCF2L CLUH GPR85 MSX1 ELP6 DHX30 DBF4B NEK4 PTPN23 PTGES FMNL1 MSRA SLC35G5 ARL17A TUBGCP4 RPS3A UPP2 SLC5A11 UROD IHO1 RNF34 PIP5K1A BPTF FAM167A

Column: 41398_2020_953_MOESM5_ESM.xlsx-Table_S7-hgnc_symbol
Caption: Supplementary Table s7
Genes (257): NDUFAF3 VTA1 PYHIN1 NSF SELENOH DHX38 OR9Q1 PLXNA2 VRTN CSPG5 RBM6 SFMBT1 LAMB2 ZFP91 FMNL1 SLC26A6 MFHAS1 NT5DC2 C2CD4A DHX30 DEFB4A BSN NICN1 ZFHX3 PRDM16 ITIH1 CIMIP7 HADH UQCRC1 NFKB2 PRR23D1 PRSS55 RHOA TOP1MT MSRA AGAP3 ACVR2A PPP1R1C ASB10 CUEDC2 NFKB1 PI4KB CTSB IMPDH2 QTMAN RILPL1 RABIF SLC39A6 MAN1C1 RAD51AP2 SOX7 STH PAXBP1 FSCN2 ARSB FCHO1 SMYD3 GANC RBBP6 ARHGAP27 ADGRB1 RHD PTPN23 MMD2 UBE2D3 ZNF705B SRP9 BTN1A1 OR10W1 LSM1 CDC40 CDC25A ATP2C2 SRPK2 CALN1 USP19 TMEM45B PLXNB1 WDR73 FBXW12 MUSTN1 STIMATE CRYGB TMIE CASP8 FBN2 SLC9B2 MRPL27 ZNF35 HTR3E NT5M ARRB1 CASKIN2 KANSL1 ARHGAP32 SOX2 SLC43A2 ITPR3 MTMR9 SLC30A9 IP6K2 ARIH2 FLACC1 FOXP2 PRKAR2A DHODH FOXK1 GJC1 ATF7IP CCDC43 LETM2 NBPF12 HP CKS2 FABP3 FHIP1A TTC6 PKHD1 LRRC37A PLPBP WDPCP SLC9B1 GAD1 LCN2 GLYCTK TAF1L SMIM30 CCDC71 EPHB1 NEK4 TFAP2D RAI1 DDX25 HEXIM2 OR5B21 XKR6 SNX16 GLT8D1 SHC3 PLCD3 PINX1 DAB2IP PSG1 C6orf58 XYLT2 ARL17B SPPL2C RADIL CAPN3 SLC35G5 GATA4 RRP9 KIZ DDHD2 ISLR SSTR4 ADAT2 PLPP5 ACVR1C SEMA3G FOXP1 RNF216 CIZ1 CMKLR2 CRHR1 TAF4B GBA3 PLEKHM1 ZSWIM5 NCKIPSD FAM167A C8orf74 ZDHHC5 NEIL2 POU3F2 PTPRR BAG4 CISD2 LETMD1 PAFAH1B1 TXNL4B KLHDC8B PKP4 TRAK2 TOM1L2 TP53AIP1 REG1A SCN5A GSTZ1 RAC1 XRN2 CERKL TUBB1 IFI16 TNKS SCAP HMGN1 NSD3 SOX10 ZNF106 ELP6 PRSS51 BCL11A PRPH2 GRB2 KCNC1 ELP2 BTG1 EFTUD2 DCAF4L1 MAPT SMARCC1 EFHB PRSS12 EME1 SEMA4D KMT2E MEIOC BSPH1 SLC22A7 CELSR3 RASGEF1B ANO10 EHBP1 PCBP4 CATSPERT QRICH1 HABP4 GABBR1 SYNJ1 CCNE1 KIAA1143 DEFB107B OR5B2 MACO1 MAP4 EXOC4 ATPAF2 IHO1 PDCD6 TMEM161B RP1L1 SPCS1 SERPINA1 MANBA NUSAP1 MTCL3 NME6 SH3D19 TRIM31 STYX BLK DEFB134 LRRC59 SHISA5 GBX1 ASH2L
